Paper: PMC1524972
Source: Rummagene, which extracts columns of genes from supplementary tables. Genes are given as human symbols even where the study used another organism, and not in the table's order.

Column: 1471-2407-6-99.nxml--Unnamed_0
Caption: genes are related to general signal transduction pathways and cell proliferation (Tables 5 and **6**)  Gene expression of T-est cells in relation to MSSM cells 25 Significant Down-regulated Genes in T-est cellsNameFESVIMTGFBIBMP1MLH1LAMA4MMP11TIMP1PLXNA3TIMP2ITGB8ITGB3SPARCFN1MMP9HSPG2MMP14ITGA5MT3DAB2SERPINB2IGFBP6COL6A1IL6LIF
Genes (25): BMP1, LIF, ITGB8, TIMP1, TIMP2, SERPINB2, TGFBI, MLH1, COL6A1, IL6, FES, HSPG2, VIM, PLXNA3, SPARC, DAB2, FN1, MMP14, LAMA4, ITGB3, MT3, MMP9, MMP11, ITGA5, IGFBP6

Column: 1471-2407-6-99-S6.doc-0-Unnamed_0
Caption: 540, and 101 were deemed significant genes with SAM (q-value: 0.7298, median #FDR: 0.73718) (**Additional file 6**)  Additional File 6Table S3:.doc: SAM output  Click here for file
Genes (51): TNFRSF10D, KRT8, KRT18, FES, VEGFC, GSTO1, TIMP1, MMP2, DAB2, IGFBP4, BDNF, FCGRT, CDH2, DLG3, PTPRS, MMP9, NID1, MGST2, VIM, PSMB10, NCOR2, CCN2, KRT19, FGF2, HMGA1, LAMA4, PKN1, MMP11, TNFRSF1A, CCN1, TGFBI, COL6A1, AXL, TYRO3, TIMP2, FOLH1, FGFR1, GLIPR1, CDK5, IGFBP5, ITGB8, SERPINB2, COL8A1, ITGA5, TP53I3, PLXNA3, TXNRD1, SPARC, ITGB3, RGS4, TCIRG1

Column: 1471-2407-6-99-S6.doc-1-Unnamed_0
Caption: 540, and 101 were deemed significant genes with SAM (q-value: 0.7298, median #FDR: 0.73718) (**Additional file 6**)  Additional File 6Table S3:.doc: SAM output  Click here for file
Genes (47): RPS6KA1, KRT2, SERPINB1, FOS, AREG, IRF6, PDE4B, SEMA3F, JAG2, DDB2, ITGB4, STK24, KRT10, CDH3, FASN, CORO1A, CAV2, NGFR, KRT1, TPBG, KRT16, LITAF, IL1B, JUNB, DSP, SFN, CDA, EFNB2, LAMB2, LPAR2, ITGA3, GART, ITGA7, EGR1, JUP, PLAU, CAV1, NOTCH1, IL1RN, SPINT2, BTG2, CDKN1A, MALL, CTSD, ERCC1, RARG, ITGA6
